Source: Rummagene, which extracts columns of genes from supplementary tables. Genes are given as human symbols even where the study used another organism, and not in the table's order.

Genes (88): ABCC3, ACTB, AFF3, AGR3, APOD, APP, AQP3, ARHGDIB, C11orf96, CA2, CD24, CD36, CD55, CEACAM5, CEACAM6, CLDN3, CLIC6, COL1A1, CRABP2, CRIP1, CRIP2, CXCL14, DBI, DSTN, EGR1, ELOB, FABP5, GDF15, HHIP, ID4, IER2, IFI27, IFI6, IGFBP2, IL32, IRX3, KRT18, KRT19, KRT7, KRT8, LAPTM4B, LGALS1, LY6E, MDK, MMP7, MUC21, MXRA8, NAP1L1, NNMT, OCIAD2, PCSK1N, PEBP4, PGC, PPDPF, PPP1R14B, RAB11FIP1, RNASE1, S100A10, S100A11, S100A6, SCGB3A1, SCGB3A2, SELENOW, SFTPC, SLPI, SMIM22, SOD1, SOX4, SPINK1, SPINK5, SPINT2, SUB1, TAGLN2, TFF3, TIMP1, TIMP3, TM4SF1, TMSB10, TMSB4X, TNFRSF12A, TRAM1, TRPM4, TTN, TXN, TXNDC17, WFDC2, ZDHHC3, ZFP36L1
Column: CTM2-15-e70433-s001.docx-2-gene

Genes (95): ACHE, ADAM28, ADAMTS1, ALOX15B, ATP12A, B3GNT8, BCAT1, BOK, BPIFA1, BPIFB1, C19orf81, C1orf167, CADM1, CCNO, CDKL2, CEACAM5, CHP2, CHST9, CLCA2, CLDN18, COL6A2, CXCL1, CXCL14, CXCL6, CXCL8, CYP2F1, EGFL7, ETV4, EYA2, FAM3D, GGTLC1, GJA1, HCAR2, HOXD1, HPGD, HSD17B13, HSD17B6, HSPB8, IGFBP3, IL33, IRAK3, KLK10, KLK13, KLK14, KRT17, KRT4, KYNU, LCN2, LRRN4, LTF, MAP1B, MSMB, MUC16, MUC3A, MUC5B, MXRA8, NAPSA, NELL1, NQO1, NRARP, NTN1, P3H2, PAX9, PGC, PI3, PLTP, PPP1R1A, PSCA, PTGFR, PTPRZ1, QPRT, RARRES1, RHOV, S100P, SAA1, SAA2, SCGB1A1, SCTR, SERPINB3, SERPINF1, SEZ6L2, SFTPC, SLC16A4, SORBS1, SOX2, SPINK1, TCF4, TGM2, TM4SF18, TMEM45A, TNFAIP2, VMO1, WNK2, ZG16B, ZNF385B
Column: CTM2-15-e70433-s001.docx-3-gene

Paper: PMC12360329
